Paper: PMC11219970
Gene lists read by software from the paper's tables and supplementary files (Rummagene). Names were converted to human gene symbols, whatever the organism studied; row order is not kept.

Column: main.nxml-Table_3-Gene
Genes (35): DLL1, ADAT3, SLC25A29, DNAAF5, CIDEA, TGM1, TACC2, ACR, MN1, LOC102723475, TBCD, CARNS1, IL2RA, SIPA1, PXN, CMIP, NBPF1, OPLAH, NFATC1, SLC25A51, ARAP1, MLLT1, TTLL10, DNAJB8, RMC1, LRRC4, GSE1, ARHGAP27, CMTM2, SHISAL1, FGFR1, MRPL23, UBAC1, WNT7B, C1orf174
